Paper: PMC10120309
Source: Rummagene, which extracts columns of genes from supplementary tables. Genes are given as human symbols even where the study used another organism, and not in the table's order.

Column: mmc2.xlsx-H_pylori_wt_2_hours-Genes_with_increased_expression_Log2_fold_change_1_in_MKN-28_cells_after_infection_with_H_pylori_wt_for_2_hours
Caption: Multimedia component 2
Genes (19): BMF, CXCL2, CXCL3, CXCL8, CYP1A1, CYP1B1, CYSRT1, EPGN, EREG, IER3, IL1A, IL1B, IL24, LHX4, PTGS2, RND1, STC2, TIPARP, TNFAIP3

Column: mmc2.xlsx-H_pylori_delta-htrA_2_hours-Genes_with_increased_expression_Log2_fold_change_1_in_MKN-28_cells_after_infection_with_H_pylori_ΔhtrA_for_2_hours
Caption: Multimedia component 2
Genes (24): BCL3, BMF, CXCL2, CXCL3, CXCL8, CYP1A1, CYP1B1, CYSRT1, EPGN, EREG, GDF15, HTR6, IER3, IL1A, IL24, LHX4, MN1, PTGS2, RND1, STC2, TIPARP, TNF, TNFAIP3, ZFP36

Column: mmc2.xlsx-H_pylori_wt_6_hours-Genes_with_increased_or_decreased_expression_-1_Log2_fold_change_1_in_MKN-28_cells_after_infection_with_H_pylori_wt_for_6_hours
Caption: Multimedia component 2
Genes (284): ABCG1, ACSM3, ADGRG1, ADM5, AHNAK2, ALDH1B1, ALG2, ANKRD1, ANKZF1, ANO2, APAF1, APOBR, ARG2, ARHGAP6, ARID3A, ASNS, BANP, BBC3, BBX, BCORL1, BDKRB2, BHLHA15, BRD3, BRI3BP, BRWD3, BSN, C1orf116, C2CD4D, C4orf33, CACHD1, CAMSAP3, CAP2, CARS1, CCN1, CCN2, CCNF, CCNG2, CDH5, CENPE, CHORDC1, CIC, CITED4, CLDN2, CRACD, CRB1, CRELD1, CRELD2, CRISPLD2, CT83, CTH, CXCL8, CYP1A1, CYSRT1, DBF4B, DCAF4, DDR2, DGAT2, DKK1, DKK3, DLG3, DLG4, DMGDH, DNAJA4, DNAJB1, DNAJB9, DNMT3L, DOCK10, DOCK8, DOK7, DUSP8, E2F8, ECM2, EDN2, EFNA3, EFR3B, EGLN3, ELAC1, ELAPOR1, ENO2, ERLN, ERO1B, ESPL1, EVA1C, EYS, F3, FAM167A, FAM9B, FCMR, FGD1, FHL2, FICD, FMNL2, FOXN1, GAB1, GADD45A, GADD45B, GDF15, GGACT, GJA5, GPR183, GPR75, GRB7, H1-0, H1-10, H2AC6, H2BC21, HEATR4, HECTD4, HECW2, HELZ2, HERPUD1, HES7, HLF, HOXB5, HOXB6, HPDL, HSPA6, IFIT1, IL20RB, IL32, INCENP, INHBE, IPMK, IRF2, ISG20, KBTBD11, KCNJ11, KDM6B, KIAA0825, KIAA1217, KLF2, KLF9, KLHDC7B, KLHL30, KMT2C, LAMA2, LAMC2, LIMA1, LRRC75A, LRRK1, LURAP1L, LYRM9, MAMDC2, MAP1B, MAP2K6, MAPK4, MARCHF9, MARK4, MASP1, MAST2, MAT2A, MCF2L, MEX3A, MGAT2, MNX1, MOB3B, MOV10L1, MT1X, MTCL2, MTMR4, MYADM, N4BP3, NBEAL1, NCKAP5L, NFATC2, NFIL3, NIBAN1, NOSTRIN, NRSN2, NT5DC3, NUPR1, P4HA1, PADI1, PCK2, PCSK1, PDIA4, PEX39, PFKFB4, PGM2L1, PHF21A, PI15, PIF1, PKD1L2, PLEKHG1, PLEKHH3, PLK1, PLS1, PNRC1, POFUT4, POLH, PPFIA4, PPL, PPME1, PPP1R36, PPP1R3C, PPP1R3G, PRKAG2, PRKCZ, PRRG4, PSAT1, PSRC1, PTCH1, PTGS2, PTK2B, PTP4A3, RAB26, RAC3, RALGAPA2, RASD1, RASSF7, RBCK1, RBM14, RCOR2, REP15, RFX1, RGS2, RIMKLA, RNF122, RNF24, RORA, RORC, RPH3AL, RSBN1, RTKN2, RUMY4, RWDD2A, SAPCD2, SCAI, SCARA5, SCEL, SCN4A, SCNN1A, SERPINB3, SERTAD3, SH3PXD2A, SH3TC1, SLC16A13, SLC16A14, SLC16A5, SLC1A1, SLC20A1, SLC2A1, SLC49A4, SLC51B, SOS1, SPINK5, STEAP4, STXBP6, SULF1, SUSD4, SV2B, TCAF2, TCIM, TEF, TEX36, THBS1, TIGD7, TIPE1, TJP3, TMEM229B, TMEM50B, TMEM71, TMEM86B, TMT1A, TNS4, TP53INP2, TSC22D4, TSHZ2, TSPYL4, TUFT1, UBALD2, UBAP1L, ULBP1, UNC13A, VLDLR, VSIR, VTCN1, WNT9A, ZBED2, ZFYVE28, ZNF140, ZNF587B, ZNF609, ZSWIM4

Column: mmc2.xlsx-H_pylori_delta-htrA_6_hours-Genes_with_increased_or_decreased_expression_-1_Log2_fold_change_1_in_MKN-28_cells_after_infection_with_H_pylori_ΔhtrA_for_6_hours
Caption: Multimedia component 2
Genes (315): ACSM3, ADGRG1, ADM5, AHNAK2, ALDH1B1, ALG2, ANKLE1, ANKRD1, ANKZF1, APAF1, APOBR, ARG2, ARID3A, ASNS, BAG3, BANP, BBX, BCORL1, BDKRB2, BHLHA15, BIK, BRD3, BRI3BP, BRWD3, BSN, C1orf116, C2CD4D, C4BPB, C4orf33, CACHD1, CALR, CAMSAP3, CAP2, CARS1, CCN1, CCN2, CCNF, CCNG2, CCT6B, CDC42BPG, CDH5, CENPE, CFAP57, CHORDC1, CIC, CITED4, CLDN2, CRACD, CRB1, CRELD1, CRELD2, CRISPLD2, CSTF3, CT83, CTH, CXCL8, CYP1A1, CYP1B1, CYSRT1, DBF4B, DCAF4, DDR2, DGAT2, DKK1, DKK3, DLG3, DLG4, DLGAP3, DMGDH, DNAJA4, DNAJB1, DNAJB9, DNMT3L, DOCK10, DOCK8, DOK7, DUSP10, DUSP8, E2F8, ECM2, EDN2, EFNA3, EFR3B, EGLN3, ENO2, EPHA7, EPHB4, EPN2, ERBB3, ERLN, ERO1B, ESPL1, EVA1C, EYS, F3, FAM135A, FAM167A, FAM9B, FBXO36, FCMR, FGD1, FHL2, FICD, FMNL2, FOXN1, FSCN2, GAB1, GADD45A, GADD45B, GCNT2, GDF15, GGACT, GKAP1, GPR183, GRB7, GRIK2, H1-0, H1-10, H2AC6, H2BC21, H4C8, HEATR4, HECTD4, HECW2, HELZ2, HERPUD1, HES7, HLF, HOXB5, HOXB6, HSPA1B, HSPA6, IL20RB, IL32, INCENP, INHBE, INSIG2, IPMK, IRF2, ISG20, ITGB4, JPH2, KBTBD11, KCND3, KCNE1, KCNJ11, KDM6B, KIAA0825, KIAA1217, KLF2, KLF9, KLHDC7B, KLHL30, KMT2C, KRT16, LAMA2, LAMC2, LGALS9C, LGSN, LIMA1, LRRC75A, LRRK1, LURAP1L, LYRM9, MAP1B, MAP2K6, MAP3K12, MAPK4, MARCHF9, MARK4, MASP1, MAST2, MAT2A, MCF2L, MEX3A, MGAT2, MINAR1, MMP28, MOB3B, MOV10L1, MPL, MRPS24, MT1X, MTCL2, MYADM, N4BP3, NBEAL1, NCKAP5L, NCOA7, NFATC2, NFIL3, NIBAN1, NOSTRIN, NRSN2, NT5DC3, NUPR1, P4HA1, PADI1, PCK2, PCSK1, PDF, PEX39, PFKFB4, PGAP1, PGM2L1, PHF21A, PIF1, PLA2G4A, PLCD4, PLEKHH3, PLK1, PLS1, PNRC1, POFUT4, POLH, PPFIA4, PPL, PPM1K, PPME1, PPP1R36, PPP1R3C, PRKAG2, PRRG4, PSAT1, PSRC1, PTCH1, PTGS2, PTK2B, PTP4A3, PTPRH, RAB26, RAC3, RALGAPA2, RASD1, RASSF7, RBCK1, RBM14, RCOR2, REP15, RFX1, RFX3, RGS2, RIMKLA, RNF122, RNF223, RORA, RORC, RPH3AL, RSBN1, RTKN2, RUMY2, RUMY4, RWDD2A, SAMTOR, SAPCD2, SCAI, SCARA5, SCEL, SCN4A, SCNN1A, SELENOP, SENP8, SERTAD3, SH3PXD2A, SH3TC1, SLC16A13, SLC16A14, SLC16A5, SLC1A1, SLC20A1, SLC2A1, SLC49A4, SLC51B, SOS1, SPINK5, SPMIP8, STEAP4, STXBP6, SUSD4, SV2B, SYTL3, TCAF2, TEF, TEX36, THBS1, TIGD7, TIPE1, TJP3, TMEM229B, TMEM50B, TMEM71, TMT1A, TNF, TNFAIP8, TNS4, TP53INP2, TSC22D4, TSHZ2, TUFT1, UBALD2, ULBP1, UNC13A, VLDLR, VSIR, VTCN1, WBP2NL, WNT9A, YPEL2, ZBED2, ZFYVE28, ZNF609, ZNF654, ZNF837, ZNF841, ZSWIM4

Column: mmc1.docx-5-Upstream_Regulator
Caption: Multimedia component 1
Genes (11): EFNA5, EGFR, EGR1, FAS, FOXL2, FOXO3, IL1A, IL1B, RELA, TNF, WWTR1

Column: mmc1.docx-6-Upstream_Regulator
Caption: Multimedia component 1
Genes (14): EGFR, EGR1, FOXL2, FOXO1, FOXO3, GPER1, IL1A, IL1B, IL1RN, RELA, S100A6, SYVN1, TNF, WWTR1

Column: mmc1.docx-7-Upstream_Regulator
Caption: Multimedia component 1
Genes (20): ATF6, CDKN1A, CIP2A, DUSP1, ECSIT, FOXM1, GPER1, KDM5B, MAVS, MITF, MRTFB, MYBL2, MYC, NR3C1, NUPR1, TEAD1, TEAD2, TEAD3, TEAD4, TRAF2

Column: mmc1.docx-8-Upstream_Regulator
Caption: Multimedia component 1
Genes (22): CBX5, CDKN1A, CLU, DUSP1, ECSIT, FOXM1, KDM5B, KLF5, MAVS, MITF, MRTFB, MYBL2, MYC, NR3C1, NUPR1, SP1, TCF7L2, TEAD1, TEAD2, TNF, TRAF2, UBE2I
